Paper: PMC11167823
Source: Rummagene, which extracts columns of genes from supplementary tables. Genes are given as human symbols even where the study used another organism, and not in the table's order.

Column: 12967_2024_5243_MOESM3_ESM.xlsx-Annotation-MyList; 12967_2024_5243_MOESM4_ESM.xlsx-Annotation-MyList
Genes (1724): TMEM94, C3orf70, COX7A1, MGAT2, ITIH1, SWAP70, CCDC127, TATDN2, AURKC, AKR7A2, TSPAN32, PHGDH, PM20D2, NPPA, FBN2, PEX16, JAG2, DLX1, PAQR6, RHOD, PCDHGB5, PEX11G, CDKN1C, NF2, HINT1, ZNF487, CCDC91, ZNF474, MUSK, BRSK2, MAZ, FSIP2, ADH1A, PKN1, MAGI2, OFD1, SLC36A4, PCYOX1, ZFP28, GLIS2, ARHGAP20, ADAMTS6, ZNF362, USP17L7, AMDHD2, NAA16, RNF227, ACSL3, SLC10A3, ZIC1, ROBO1, GOLGA8M, NEK7, ACAT2, GLIS1, ADCY3, INPP4B, CALHM2, IZUMO4, MGLL, RNF32, PSAT1, SLC16A13, TCN2, OSR2, HDAC4, ULBP1, MARCHF8, SYNPO2, MLST8, RNF41, CFAP299, RSKR, COLEC10, HAND2, DZIP3, R3HCC1, GNA12, NLGN2, ASNS, DYNLT2B, FNDC11, SLC16A14, EGFL7, POSTN, DHX8, CPTP, ANKRD65, KIAA1549, SLITRK1, RARB, PLEKHA7, LRIG3, TBC1D2B, PRSS12, HNRNPA1, DSP, SCAND1, PRR16, KANK2, BTBD2, RGCC, RASA4B, KLC4, PPP1R14A, SNX8, XPOT, PPOX, TNFSF12, ABCA2, NEXN, KCTD16, MAF, ZFPM2, ACSS2, KNDC1, RHOBTB3, LTBP4, R3HDM4, NBPF11, RNF207, CHST14, LRRTM3, SEMA3A, FOXD2, ABCA9, DKK2, DDB1, SCN3A, IDH2, C11orf87, GFRA1, ADM2, IFFO1, QPRT, SLC33A2, TTYH3, RTL8B, CLXN, PLEKHH2, PDE3A, GBP2, GPR160, MSH5, CAV1, NUPR1, ARHGDIA, HOXD11, RPL12, DDX49, BEST1, PRKG1, FAP, NALF1, USP17L2, TMEM200B, DAXX, FBF1, NLGN1, LCLAT1, C2orf68, PTN, APLP1, PODN, HOXD9, VPS37B, TRAF7, GTF2IRD2, TBCA, CAPN3, SLC2A6, C4orf33, ZNF737, RIC8A, MGAT4B, GSDMB, DMGDH, KHDRBS1, RBP7, CCDC191, RNF112, ARHGEF2, EFNB2, MAMSTR, COL5A3, PGD, ACAP1, HNRNPA1L3, ZNF688, MBNL3, ACVR1B, LPIN1, PYROXD2, NHLRC4, ZNF556, SLC25A46, DIO2, TMEM107, TK1, ELFN1, GALNT5, KLF7, MCM6, MAST4, NELFB, SLC16A8, GARS1, MMP23B, RNF212B, ZNF25, SPATA31H1, CNOT12, SYCP2, PLCB1, RPS6KA2, USP50, FRMPD4, IQSEC1, NR3C2, GRIN3B, NRXN3, MTSS1, UCHL3, GRK4, TMEM47, ADH4, SKI, NXPH4, DEPTOR, ATF5, CAVIN3, RHOU, DCN, SPATA9, ATG2A, TCF12, RAB33A, TM7SF2, ATG9B, SEC31B, ARHGAP29, PCDHGA11, NRBP2, KIF26B, PCSK9, PTGIS, ADAMTS10, PCDHGA12, OXTR, ZNF300, TOX, CALML6, MAP3K6, GNG7, TTC6, TCF20, NXNL2, LOXL3, RASGRP1, GATD1, FLT1, ARHGEF18, TMEM129, SNTB2, NARS2, IQCE, TMEM121, TRPC4, PRSS53, AASS, CNTN3, KIFC2, MAP2K2, CD177, WIZ, FKBP10, LRP2BP, RNF144A, DNAI4, PPP1R1C, KLHDC9, GRAMD2A, STXBP1, SH2B1, TPBG, KIRREL3, BCKDK, KIZ, FH, MEF2C, IRF2BPL, GSTT2, SLFN11, FLRT2, CTSV, ARHGEF25, ERBIN, GOLGA8A, MAGEC3, MVB12B, TEAD1, EIF2S3, LHX9, ACSS3, CACNA1H, MFSD2B, ZBTB45, UCP2, TMEM117, RASA4, CYP51A1, SYNE3, FOXC1, IL17RC, LIPC, SOX6, NSDHL, DMTN, THBS2, POU6F1, NACAD, AADAT, MAP2K6, TAF1D, SH3KBP1, ANKRD18B, SIPA1L2, HAUS4, EHHADH, HMGN5, CASTOR2, INPPL1, MAPK11, APEX2, TBC1D19, SCD, NPY1R, MICAL1, RNF208, CPHXL2, SORBS3, MLF2, SH2D3A, SHMT1, NIPSNAP3B, KPNA7, POLR2A, PRKACA, TNFRSF11B, AK8, ELK3, HIC1, S1PR2, GPR176, TMEM8B, PRR15, COL3A1, C1QL4, SLC1A7, PRRT2, OAZ2, MROH6, HOXC4, SCARA3, COL6A6, CAPS2, DYNLT5, TSPAN31, SPIN1, PDC, ADGRG6, DVL2, KCNAB3, STRA6, TBXA2R, DNAJC22, ADGRA2, ADAM33, DPM3, EFNA5, ATG9A, BMP3, FRG2C, GAS1, PABPC5, SNAI3, CNKSR2, RAB38, ZDHHC9, PCDH19, AKAP12, EZR, SLC7A11, AKT1, DBI, SCUBE3, G6PD, THBS3, GSTM5, HAPLN3, IDI1, UTS2B, TMEM43, PRTFDC1, SLITRK6, MGRN1, ZFYVE1, COBLL1, TUB, BACE1, EML5, SLC41A3, ALDH1A1, SETDB2, A2ML1, OLFML2B, CDC42EP3, VWDE, PTPRQ, MT-CO2, FBXL2, MYO1C, OSBPL1A, ACE, ZNF747, PSG5, PXK, DVL3, USP53, SLC4A3, ADGRG2, SEMA3D, MT-CO3, AGAP2, ALDH1L2, FAM43A, CSDC2, FGF9, TLCD1, TOMM20, FAM168B, DAB2, USP47, IDH1, COL1A2, SLC25A1, RPS7, MLLT1, HMCN1, CPLANE1, NRIP1, DRD4, SLC75A1, LIN7A, EHD1, GPR153, LRATD1, FUNDC1, TMEM232, CARF, BBOF1, NOX4, GTF2F2, ZNF382, PRELP, TTLL3, SLC7A14, PHTF2, PRDM5, TSPYL4, TAPBP, TMEM132B, DSTN, ARHGAP1, PRICKLE1, TKT, CCDC74A, C1QTNF12, CEP162, MON1B, MATN2, CASS4, SLC8A1, PTPRC, ALDH6A1, IGF2, CLCN7, PIANP, ZC4H2, EPN3, THRA, ADAM32, C8orf82, DCAKD, RGS22, DACH2, ADH1B, PCYT2, SEMA6A, KCNE4, STON1, AJM1, ZNF135, CHAC1, H6PD, LPAR6, CFAP58, RIMS1, SOX4, LGALS1, RIPPLY3, AGTR1, ESPNL, PSORS1C2, GABRA5, LMOD1, CDKL1, TSC2, ADGRL3, HMSD, CYP2A7, COL14A1, CSKMT, PTPRD, ADGRL2, SCARF2, LGALS2, TTC34, NIPAL2, PHLPP1, ZNF486, MAPKAPK2, LENG9, TAGLN, CDH11, TRPM4, NHSL2, GREB1L, RGS7, AP4M1, ANXA4, GPC6, ORAI2, CCDC146, VPS53, CD36, DOK4, CABCOCO1, ATRNL1, PELI2, TEK, HUNK, ZC3H7B, PPP1R3G, ADAM23, RAVER2, PGR, NPDC1, ANKFN1, SASH1, MAPK10, TCP11L2, CEP126, FLVCR1, F10, TMEM26, ZC2HC1A, HOXD3, BIVM, TMEM154, ARID5B, CACNG7, TTC8, NRM, EVC2, MFAP4, SUPT16H, GPRC5B, KLHL23, VPS51, UBA7, ZNF43, RAI1, WASHC2C, VSIG10, APOLD1, GHDC, PI4K2A, SIX5, TBC1D3D, HTR2B, TBC1D30, MT-CO1, ATF6B, ARSK, SAMD12, EVL, OCEL1, STAU1, INCA1, ADRA2C, SKP2, PDE1A, SUSD2, SPATA7, TBC1D16, DHCR7, NAA80, ASPN, C17orf107, SYDE2, IQCN, GBP5, GBE1, RRAS, ARHGAP33, RPN2, CLCN6, GUCD1, STAMBPL1, NBPF3, GALK1, CCDC192, CDHR5, AP1S2, RNF150, FASN, TMEM60, AZIN1, B3GNT8, SIRT7, ARPIN, CARM1, FSBP, C1QTNF7, CDNF, SPATA20, SEPTIN9, TNFRSF19, MRTFB, NT5C, SSPN, FDPS, MXRA5, PIEZO1, PLEKHH3, PTGR2, ANKRD33B, TSSK3, COL8A2, SAMM50, EVI5L, CUEDC2, TSHR, MRPL34, SLITRK5, SNX21, GOLGA8N, LDB2, EXOC3, FBXL7, RTN4RL1, FZD6, PLCL1, TCTN2, MVD, ALOX12, COL6A3, MYPN, GSTK1, FNBP1, TMEM276, RMI2, TRIM17, TNS1, HMGCR, FBN1, ABCA10, SLFN5, ZNF594, RUNX1T1, HGF, FHL2, ELOVL5, SLC44A2, FUOM, SYT15B, LHPP, APOBEC3F, RHOJ, THBS1, HS6ST1, SGK1, PTMA, MIPEP, PEAK1, SPAG16, SLC27A3, KLHL21, NUDT8, MVK, ANO4, VTI1A, NRCAM, AFF3, EFCAB6, NIBAN1, PLEC, PRX, SGTA, TCF3, DGKQ, PLPP2, IRAK4, BCO2, MMP15, TLE5, TRAPPC2, ULK2, RADIL, APBB2, NUDT18, DIPK1A, ANKRD35, ETV2, CCDC61, DKKL1, NOC2L, HSPB6, TRPC1, CLDN11, PCSK4, ZNF358, PSMG1, PDE7B, ZSWIM2, WNT5A, SLC25A14, TMEM200A, ECM2, CMKLR2, LRRN3, DENND3, FBXL8, WNT2, GDAP1L1, GRIK2, SEMA5A, MEIS1, TMEM116, RPL13A, AGL, IRS1, ICA1L, MYL9, FMO4, ADGRB3, CCDC106, SC5D, C16orf86, CCDC125, PPP1R7, RPL10, TSPOAP1, ZNF501, TMEM171, CPS1, HMGCS1, ALDOA, GLYCTK, DDHD2, SCAMP4, HAPLN1, ABHD17C, EXTL1, NMB, VGLL3, PDZRN3, GJD3, SERPINB1, RPL30, TUSC1, RPLP0, SOCS2, NPEPL1, BIN3, NONO, SLC24A1, GNAI1, HAS2, CNTLN, ZNF560, NR1H3, UFSP1, ACBD4, MYORG, OSBPL7, PCK2, ULK1, NT5C3A, HSD17B7, FAT4, FBXL17, OLR1, ERMAP, ACTL10, CORO1C, TFAP2A, NOP10, ACTC1, PFKFB2, CAND2, OSCAR, SRSF8, CUTA, PIWIL4, NFIX, SIRT2, UGDH, JUND, CDCA7L, FST, GULP1, FZD4, LEPR, FGD5, APC2, SCD5, STAC3, SMG6, ZNHIT3, RAB40B, LIMS2, ERFL, C1QTNF3, DPYSL2, CCDC188, CBR3, TBC1D8B, COL6A1, CYS1, COL8A1, KCNK2, RBMS3, PDGFRL, RAB11B, LDLR, C8orf34, KLF5, BDKRB2, CEP41, WDR19, PICK1, MYOM1, INPP5K, EPHA5, TRIM65, RAI14, RND3, DRC8, NR1D1, NDST1, TXNRD3, TAFA5, ABRAXAS1, ELF4, NAALADL1, TSPYL5, TP53INP2, LSS, KCTD8, PRRT1, SLC27A5, UBL4A, SNX15, CYP2B6, FGF5, ABCD1, VEGFC, ASZ1, GBA1, EHD2, SLC2A10, EXTL3, ANKRD28, CCDC92, TMEFF2, MOB3A, ZNF106, TMTC2, PITX2, PBX3, TWSG1, INPP5A, EXOG, CRYL1, CD99L2, MATN3, PRKAR1B, CTSC, ARHGAP4, SEPTIN1, SENP7, NR2F1, MOSPD2, PBX1, SREBF1, C7, CHD3, CDH6, TMEM80, CALD1, ZNF541, H1-10, CCDC121, FARP1, MAX, SQLE, KAZALD1, BAHCC1, KIAA1191, LPAR1, FBLN5, SLC9A3, KRT19, SLC39A3, HVCN1, TRMT112, AP1G2, SLC9A9, TUBE1, ZNF578, LRRC47, LASP1, SAXO1, ZFP36L2, CDC42EP5, FABP3, FLNA, ZNF506, LRRK2, TTC3, CHMP6, TMIGD3, ZNF575, FZD1, GLYATL2, MASP1, GOLGA8Q, PAPSS2, SPIN2B, DDX54, ERBB2, SLC71A2, ME1, MACROD1, SPECC1L, EDNRA, EML1, TCF7L1, BGN, PRELID3A, TGFBRAP1, ZNF732, CKAP4, NUTM2E, PTX3, PCDH7, TBCK, SOWAHD, ZNF843, ZNF502, TSHZ1, EGR3, VPS52, LPIN3, PAWR, FGF7, WDR90, NFIC, SLC16A4, TLCD2, OPLAH, DNPH1, CXCL17, RPL22L1, CYP2D7, GABRB3, MAP10, MSMO1, MCMDC2, LMO3, HTR1D, B3GALT6, C8orf48, GHR, LILRB3, PGLS, ZBTB22, TTC7B, PENK, NPR1, CCDC68, FOXD1, SERAC1, SPHKAP, TAF12, KATNIP, HHIP, ZNF517, FAM171A1, CXCL3, TNFRSF14, SLC39A13, EML3, CORIN, MID1IP1, BMP4, ETHE1, LAG3, CCN3, MN1, CCDC170, DSEL, TSPAN5, RIPOR2, KRTAP1-5, MTMR10, PHKA2, SLC38A4, LIPA, CRYM, ZBTB12, MTCL1, WDR31, PRKD1, PIK3R1, TNFAIP8, MAPK12, CTXN1, LYRM9, CCNB1IP1, STX10, PDGFRA, WTIP, ACSM2A, SMIM10L2B, CTDSP2, ADNP2, N4BP2L1, MYOCD, N4BP3, SYNE2, PSD2, MYO1B, BRD3, DNASE1L1, SDHAF4, AGA, MLLT3, PCDHB15, RPL28, SGK2, DNASE2, ABCA5, CLEC3B, FKBP9, TXNRD1, B3GALT2, RFTN2, GRAMD4, PPP1R3E, SLITRK3, COPZ2, ST6GALNAC5, KIRREL1, MRAS, RCC1, LMO7, SRRM2, CITED4, LMNTD2, CYB5R3, PRR36, BOK, LIPG, ADM, ABHD15, EEPD1, PLK5, PCDHGB2, PCBP4, ACOT1, OBSL1, SPRING1, RPL23A, INHA, FGD1, TNS2, ZBED3, BNC2, NACC2, TBC1D22A, BET1L, CA11, PRR14, TTYH2, DORIP1, PELI3, TMEM178A, CXCL12, FAM161A, CFL1, HOXC8, PIERCE1, SLC1A2, HIRA, CTSK, LGR5, GARIN1A, FABP5, GLT8D1, SLC9B2, LINGO3, OPRL1, GNA11, RTN2, USP6, GREM2, MINAR1, CYTH3, INSIG1, SLC37A4, RNF212, TMEM25, EHBP1, CCDC74B, TRPC6, VCAN, SREBF2, CAVIN1, GASK1B, GSTM4, GOLGA8B, SGCZ, EIF4G1, TTC29, NBDY, LRRK1, TNFAIP6, DOK6, EFCAB7, ABHD12B, PTPN13, ZBED1, MMP14, KCND3, FAM171B, TK2, SNX19, FBLN7, LRRN4CL, TNFAIP2, TMEM190, PPDPF, PLXDC2, ELOVL6, NGF, HAAO, GCLC, SMPD1, PDIA4, RFNG, CLEC11A, SULF1, PCED1A, DIPK2A, DIRAS1, SEH1L, SCT, GBX2, HBD, CYB5B, EGFR, TRIM2, ROBO2, JDP2, SLC9B1, ERG28, SIGMAR1, TUFT1, MMAB, TAS2R10, CLDN15, HIP1, KITLG, NCK2, AZU1, CES4A, PSPH, MOB2, ACACA, FABP4, MMP24OS, SLCO1A2, SCAI, C13orf46, GAL3ST4, TESK2, NPM1, YIPF3, AMOT, ABCA6, B3GALT4, MXRA8, BHLHE40, GPRC5D, SLC41A1, FRAT1, FDFT1, C11orf71, HTR1B, NCOR2, MACIR, AGPAT3, DBP, SLC27A1, MTMR11, MT-ATP8, YEATS4, SELENBP1, ZNF213, MYPOP, HECA, INA, MARCKS, PLPPR4, FBXW4, KIAA0825, HENMT1, CAMK1D, TM9SF4, COL11A2, CBLB, CHRM2, NADSYN1, PCDH10, TMEM45A, SCRG1, FAM186A, PTPN14, CXCL1, MICU3, DHCR24, RSL24D1, DHRS4L2, LBH, RNLS, ATP6V1G2, SHKBP1, PCDHGA6, TPD52L1, MSR1, FES, PCDH18, CD72, DEMA1, FADS1, SPACA9, DSTYK, ZFPM1, SPIRE1, H2AC25, SPEF2, MYLK4, TRMT9B, PRB3, SLC16A5, NATD1, PACS1, SCRN2, ARHGAP31, GPR150, STX2, GOLGA8R, DNAI7, GTF2I, ACTA2, ACTG2, SYT1, IGFBP6, CREB3L3, CSRNP3, SLC1A5, SLC15A3, KIAA1614, HNRNPA0, GASK1A, SDK1, ANGPTL3, RNF103, ENPP2, SLC25A4, DCLK2, SIGIRR, RPP25, LRP3, CASZ1, C8orf58, VIT, MYO9B, ZFHX4, KALRN, MSRB1, RXFP1, MYB, SCN9A, CAMK2D, PLEKHG2, ZDHHC1, RELL2, RCAN1, ACCS, FAM171A2, ACLY, GYG1, GSTM2, RCAN2, MRC2, TGFBR3L, VPS39, SEC61A1, TTC27, ZNF883, ADRA1B, DDAH2, GBP4, LMBRD2, IRS2, ABL1, TCAF1, TEAD3, SLC35F3, BDH2, IGFBP3, PCNX3, CACNG8, NAALADL2, EPS8, GPR135, FAM86B2, KYAT3, GOLGB1, GATA6, PGGHG, SNAI2, LASP1NB, ARSA, GUSB, ARHGEF5, LAMA2, NUDT4, ZIC4, CALCOCO1, ANXA2, FLRT3, H2AJ, THTPA, CLIC3, COXFA4L2, SSH1, RTL8A, GLRX, THSD7A, ING4, CBX6, FBXL18, ABCC9, BBS12, CYBRD1, RRAGB, PCDHGA4, MR1, ADGRL4, RALY, SYTL1, SMIM11, TPRA1, KAT14, HSF4, GNRH1, RNF39, TMEM97, SLC2A12, BCHE, RAPGEF4, PLAT, GAREM2, FAHD2A, C5, DRC11, FRRS1, KIF3C, CIDEA, PDGFD, SHMT2, GRPR, NPTX1, TUBGCP6, PANO1, SLC38A12, GALK2, PLPP6, KIF17, CCDC85A, ANGPT1, ACSF2, CEMIP, GLMP, PSME3IP1, SNX29, TENM3, ZDHHC24, C1RL, RXRA, NPR3, PRRX2, DDR2, RAB26, ADCY4, LRRC66, CDK7, HCFC1R1, CCDC80, GCNT4, MRGPRF, DHRS11, ZFPL1, CCDC122, AAK1, SLC35A1, NKX6-1, PLD2, MANSC1, TBX18, DARS1, TMEM191B, PCDHGB3, RNF144B, SLC50A1, EFS, MEGF8, AP1M2, SDCCAG8, LRRC71, BSDC1, FAM20B, PRRG2, SLC35E1, CCDC81, HGSNAT, NCAM2, CASC3, CHN1, SCIN, HSD17B8, RPS26, ABCA8, PTGER4, TMEM127, PLSCR4, VSTM5, PNPLA4, FRY, COL11A1, TRAK1, NFATC4, ATP8B2, GRIN2A, FAM151B, SKOR1, FPGT-TNNI3K, ACVRL1, BANK1, PCYT1A, SLC1A1, CC2D2B, CALCRL, CLEC14A, AK5, BLTP2, TPGS2, HOXA10, R3HDM2, FOSB, TLE1, SCIMP, CNKSR3, FBLN1, EXD3, LYL1, DPP6, GPR17, FAM110B, DNAJC30, LRRC8D, MKX, EIF2S3B, POFUT3, PDE5A, FSCN2, DIRAS2, HES6, PEX39, KRCC1, TRMT2A, CEP170, FRG1, LACTB2, ABI3BP, CACNA2D2, RCC1L, C1orf198, IKBKG, FANK1, AXIN2, DPP3, GIPC3, UPK1B, FAM124A, LCE2A, COL6A2, CCL2, SPAG8, CHRD, GRIK1, RPLP1, EFEMP2, REEP1, RNPEPL1, EDIL3, PDLIM2, SMAD9, SLC2A11, PHYH, SIDT2, CILK1, PTTG1IP, PLCH2, ADH5, ERCC6L2, MAML2, CRACD, ZNF469, HHIPL1, ARHGAP23, ANKRD13A, ORAI3, CTIF, HDAC7, LTBP3, HAUS7, SHC1, GRAMD2B, HDAC9, LIAT1, CTF1, ACADVL, HOXD10, DPYD, RNF122, KCND2, AARS1, ABHD14B, LRRC2, FBXO36, NUDT4B, SLC35E2B, ZCWPW2, RDH13, TGFB1I1, F3, NLRX1, HES4, FN1, ZCCHC24, NUMA1, CDIN1, SLC12A6, GYPE, ASPDH, SVEP1, TAF7L, PIGQ, EFNB3, CAPN1, TRIB3, CD109, PPM1M, HOXB2, C1QTNF9B, IGBP1, MAPK8IP2, ARMC9, PACSIN3, FMN2, CNN2, TTLL11, MYO1D, MTHFD2, CMYA5, ARHGEF7, ACAN, KLF3, ATP10A, SOX12, GJA1, STX11, ROM1, CIBAR1, ADH6, LDOC1, MTR, EPN1, HSPA2, ATP6V0E2, CNGA4, SLC6A9, MFAP5, NDFIP2, ASIC1, NOS3, IRAG1, NEK11, BMP2, HSF1, SAMD3, FOXK2, SVIP, ERBB3, HSD17B14, ZNF430, SAT2, CBX2, ADAMTS5, ANAPC4, AP1M1, NDST3, OTOGL, PCDH9, GTPBP6, MIEN1, HSD17B12, SDHAF1, KLK14, WDR37, OPN3, TMPRSS9, FADS2, TMEM52B, PRRX1, FAM180A, GRIA4, LOC112694756, LRRC43, UBOX5, MAPT, APCDD1, ZSCAN18, BUD31, PCDHGA7, KAT6B, USP44, ANKRD50, OSBPL5, CSRP2, RIN3, LSR, RAD51D, DKK1, SSTR1, STARD4, DTWD1, CTDNEP1, TLE4, SERPINH1, ISLR, GMIP, TRAM1L1, NR4A2, PABPC4L, LMLN, TLR1, GPT, FAM227A, DYNC2H1, NCALD, ATXN2L, SEMA6D, HSPB7, PARD3B, GGACT, ZNF626, ZER1, TULP3, PLPPR5, DHRS1, TSPAN10, TBC1D12, ZNF804A, NKAPL, PPCS, RTL5, RIBC1, SSR3, DAB2IP, SCAMP2, LMF1, NRSN2, SGCE, ADRA2A, KCNJ8, AMPH, CNTN5
